Paper: PMC3159707
Source: Rummagene, which extracts columns of genes from supplementary tables. Genes are given as human symbols even where the study used another organism, and not in the table's order.

Column: v1.xml-Table_I-Bovine_Gene
Genes (9): CCR2, IL6, CD40LG, THY1, COL1A1, CD40, CCR7, CXCR4, HPRT1
